Paper: PMC7547211
Gene lists read by software from the paper's tables and supplementary files (Rummagene). Names were converted to human gene symbols, whatever the organism studied; row order is not kept.

Column: pnas.2011332117.sd16.xlsx-DatasetS16-Clonea; pnas.2011332117.sd14.xlsx-DatasetS14-Clonea
Genes (14): BBS9 C12orf57 C2 C3 C4A C5 C6 C7 C9 NUCLEOLIN PLAC8 POLR3H SUPT20H TBL1XR1
